Paper: PMC12594312
Gene lists read by software from the paper's tables and supplementary files (Rummagene). Names were converted to human gene symbols, whatever the organism studied; row order is not kept.

Column: pai-10-243.nxml-Table_5-Gene
Genes (5): POLR3A, IRF4, AR, IL12RB1, IRAK4
